Paper: PMC4482623 (part 7 of 41)
Source: Rummagene, which extracts columns of genes from supplementary tables. Genes are given as human symbols even where the study used another organism, and not in the table's order.

Column: pone.0130743.s008.xls-Top_15-Unnamed_10
Genes (955): ABCE1 ABCF2 ABL1 ACTB ACTC1 ACTG1 ACTL6A ACTN1 ACTN2 ACTN4 ACTR1A ACVR1 AGO2 AHI1 AHNAK AIFM1 AKT1 ALB ALDOA ALX4 ALYREF ANAPC1 ANAPC13 ANAPC16 ANAPC2 ANAPC4 ANAPC5 ANAPC7 ANP32B ANP32E ANXA2 AP2A1 AP2A2 AP2B1 AP2M1 APC APH1A APH1B APP AR ARHGAP32 ARHGEF2 ARHGEF6 ARHGEF7 ARID1A ARID1B ASAP1 ASH2L ATAD3A ATF2 ATF4 ATF7IP ATM ATP5F1A ATP5F1B ATXN2 ATXN3 AURKB AXIN1 BACH1 BAX BCL10 BCL2 BCL2L11 BCL7B BCLAF1 BCOR BCR BICDL2 BIRC2 BIRC3 BMAL1 BMI1 BMPR1B BMPR2 BPTF BRCA1 BTRC BUB1 BUB1B C1QBP CALM1 CANX CAPZA1 CAPZB CASP3 CAV1 CBL CBLB CBX1 CBX2 CBX3 CBX5 CBX7 CCDC15 CCNA2 CCNB1 CCNB1IP1 CCND1 CCND3 CCNE1 CCT2 CCT3 CCT4 CCT5 CCT6A CCT7 CD2AP CD40 CDC16 CDC20 CDC23 CDC26 CDC27 CDC37 CDC42 CDC5L CDCA8 CDH1 CDH2 CDK1 CDK2 CDK4 CDK6 CDKN1A CDKN1B CDKN2A CEBPA CEBPB CEP152 CEP170 CEP290 CEP55 CEP76 CERS2 CFTR CHD4 CHUK CIITA CISH CITED4 CKAP5 CLOCK CLTC CNOT3 COL1A1 COPA COPS2 COPS3 COPS5 COPS6 COPS8 CPNE1 CPNE2 CPNE4 CREB1 CREB3L4 CREBBP CRK CRKL CRY1 CRY2 CSDE1 CSF1R CSNK1E CSNK2A1 CTBP1 CTBP2 CTCF CTNNA1 CTNNB1 CTNND1 CTR9 CTTN CUL1 CUL2 CUL3 CUL4A CUL5 CYLD DAB1 DAB2 DAP3 DARS1 DAXX DCTN1 DCTN2 DCTN3 DDB1 DDX1 DDX17 DDX21 DDX39B DDX5 DGKZ DHX9 DLG1 DLG3 DLG4 DLX1 DLX5 DMAP1 DMD DMRT2 DNAJA1 DNM1 DNMT1 DNMT3A DNMT3B DOK1 DPF2 DPYSL2 DTL DVL1 DVL2 DYNC1H1 DYNC1I1 DYNLL1 E2F1 EDC4 EED EEF1A1 EEF1A2 EEF1D EEF1G EEF2 EGFR EHMT1 EHMT2 EIF2S2 EIF3A EIF3I EIF3L EIF4A1 EIF4E ELOB ELOC EMX1 ENAH ENO1 EP300 EP400 EPC1 EPRS1 EPS15 EPS15L1 ERCC8 ERH ESR1 ESRRB EWSR1 EYA1 EZH2 FBXO32 FBXW7 FCHO2 FHL2 FLNA FLOT1 FOS FOXH1 FOXP1 FOXP3 FUS FYN FZR1 GAB2 GADD45B GAPDH GATA1 GATA4 GATA6 GATAD2A GATAD2B GLI1 GLI2 GLI3 GMEB2 GMNN GNAI2 GNAI3 GNB1 GNB2 GNL3 GPS1 GRAP2 GRB2 GRIA1 GRIN1 GRIN2A GRIN2B GSK3A GSK3B GTF2A1 GTF2A1L GTF2E1 GTF2E2 GTF3C1 GTPBP4 GZMB H1-1 H1-2 H1-4 H2AC20 H3-3A HAUS1 HAUS4 HAUS6 HAUS8 HCFC1 HDAC1 HDAC2 HDAC3 HDAC4 HDAC5 HDAC6 HIF1A HIPK2 HNF1A HNRNPA0 HNRNPA1 HNRNPAB HNRNPD HNRNPF HNRNPH2 HNRNPK HNRNPM HNRNPU HOMER1 HOMER2 HOMER3 HOXA1 HOXA2 HOXA9 HOXB8 HOXC12 HOXD12 HSD17B12 HSP90AA1 HSP90AB1 HSP90B1 HSPA1B HSPA2 HSPA4 HSPA5 HSPA8 HSPA9 HSPB1 HSPD1 HSPH1 HTT HUWE1 ID3 IKBKB IKBKG IKZF1 ILF3 INPP5D INSR INVS IQCB1 IQGAP1 IRAK1 IRF7 IRS1 ITCH ITPR1 ITSN1 ITSN2 JAK1 JAK2 JARID2 JDP2 JUN JUP KAT2A KAT2B KAT5 KAT8 KDM1A KDM2B KDM4C KEAP1 KHDRBS1 KIF1C KIF23 KIT KNL1 KPNA2 KPNB1 KRT1 KRT10 KRT14 KRT16 KRT2 KRT5 KRT73 KRT77 KRT8 KSR1 L3MBTL2 LCK LDB1 LDB2 LDB3 LEF1 LEO1 LHX9 LIMS1 LIN7C LIPC LMNA LPXN LRRK2 LUC7L LUC7L2 LUC7L3 LYN MAD1L1 MAD2L1 MAD2L2 MAP2K1 MAP2K3 MAP2K4 MAP2K7 MAP3K1 MAP3K5 MAP3K7 MAPK1 MAPK13 MAPK14 MAPK3 MAPK8 MAPKAPK2 MAPT MARCKS MARK2 MATR3 MAU2 MAX MBD3 MBP MCL1 MDM2 MDM4 MECP2 MED16 MEF2C MEIS1 MEIS2 MELK MEN1 MIS12 MITF MIXL1 MKI67 MKS1 MORF4L1 MPRIP MRPL11 MRPL23 MRPL28 MRPL41 MRPL43 MRPL47 MRPL49 MRPS21 MRPS27 MRPS7 MRPS9 MSX1 MTA1 MTA2 MTA3 MTF2 MTOR MYB MYBBP1A MYC MYD88 MYH10 MYH9 MYO1E MYOCD MYOD1 MZT1 NACA NACC1 NANOG NARS1 NBR1 NCK1 NCK2 NCOA1 NCOA2 NCOA3 NCOR1 NCOR2 NCSTN NDC80 NDE1 NDEL1 NDFIP1 NDN NEDD4 NEDD4L NEK9 NEURL2 NF1 NFE2 NFE2L2 NFKB1 NFKB2 NFKBIA NGFR NIFK NKX2-1 NKX2-5 NONO NOP56 NOTCH1 NPHP1 NPHP3 NPHP4 NPM1 NR0B1 NR0B2 NR1H3 NR1I3 NR3C1 NR5A1 NRIP1 NSD2 NSUN2 NUB1 NUCLEOLIN NUMB NUP188 NUP214 NUP62 NUP88 NUP98 NXF1 OAS3 OASL OGT OTX2 PABPC1 PABPC4 PAFAH1B1 PAK1 PARD6A PARK7 PARP1 PAX3 PAX6 PBRM1 PBX1 PBX2 PBX3 PBX4 PCBD1 PCBP1 PCGF2 PCGF6 PCM1 PCNA PCP2 PDCD6IP PDIA6 PDS5A PER1 PER2 PFN1 PFN2 PGK1 PHB2 PHC1 PHC2 PHF20 PHGDH PIAS1 PIAS2 PIAS3 PIK3R1 PIN1 PKM PKNOX1 PLCB1 PLCG1 PLEC PLK1 PML POC1B POLR2A POLR2B POLR2I POU2F1 POU5F1 PPARA PPARD PPARG PPARGC1A PPIA PPP1CA PPP1CB PPP1CC PPP1R10 PPP1R12A PPP2CA PPP2CB PPP2R1A PPP3CA PPP5C PRKAA1 PRKACA PRKACB PRKCA PRKCB PRKCE PRKCZ PRKDC PRKN PRMT1 PRMT5 PRNP PRPF8 PSEN1 PSEN2 PSMA2 PSMC5 PSMD2 PSMD4 PTCD3 PTEN PTGES3 PTK2 PTK2B PTPN11 PTPRQ PURA PXN RAC1 RAC2 RACK1 RAD21 RAD23B RAF1 RAG1 RAI14 RAN RANBP2 RANGAP1 RARA RARS1 RASD2 RB1 RBBP4 RBBP5 RBBP7 RBCK1 RBM39 RBMX RBPJ RBX1 RCN1 RECQL4 RELA REST RHEBL1 RHOA RIF1 RING1 RIPK1 RNF11 RNF111 RNF123 RNF14 RNF2 RNF41 RNF7 RNH1 RPA2 RPGRIP1L RPL10 RPL10A RPL11 RPL12 RPL14 RPL18 RPL18A RPL19 RPL21 RPL22 RPL23 RPL24 RPL27 RPL27A RPL3 RPL32 RPL34 RPL35 RPL36A RPL36AL RPL37A RPL4 RPL5 RPL6 RPL7 RPL7A RPL8 RPLP0 RPLP1 RPLP2 RPS11 RPS14 RPS17 RPS2 RPS23 RPS24 RPS25 RPS26 RPS27A RPS27L RPS3 RPS5 RPS6 RPS6KB1 RPS9 RRAS2 RRBP1 RRP12 RRP1B RSL1D1 RUNX1 RUNX2 RUVBL1 RUVBL2 RXRA RXRG RYBP RYK SALL1 SALL4 SAP18 SASS6 SERBP1 SERTAD1 SET SETDB1 SF1 SF3A1 SF3B1 SF3B2 SFPQ SGO2 SGPL1 SH2B2 SH3KBP1 SHARPIN SHC1 SHCBP1 SHOC2 SIAH2 SIN3A SIN3B SIRT1 SIRT2 SIX1 SKIC8 SKIL SKP1 SKP2 SLC25A3 SLC25A31 SLC25A5 SMAD1 SMAD2 SMAD3 SMAD4 SMAD5 SMAD6 SMAD7 SMAD9 SMARCA2 SMARCA4 SMARCA5 SMARCB1 SMARCC1 SMARCC2 SMARCD1 SMARCD3 SMARCE1 SMC1A SMC3 SMURF1 SMURF2 SNAP25 SNCA SNRPD1 SNU13 SNW1 SOCS1 SOCS3 SOCS6 SOD1 SORBS1 SORBS2 SOS1 SOX10 SOX2 SOX8 SP1 SP3 SPAG5 SPATA24 SPECC1 SPI1 SPRY2 SQSTM1 SRC SRF SRP68 SRP72 SRRM1 SRSF1 SRSF3 SRSF6 SRY SSB SSBP2 SSBP3 SSBP4 STAG2 STAT1 STAT3 STAT5A STK38 STUB1 STX1A STXBP1 SUFU SUMO1 SUMO2 SUPT5H SUZ12 SYK SYN1 SYNCRIP TAL1 TARDBP TAX1BP1 TBK1 TBP TBX21 TCF12 TCF3 TCF4 TCP1 TET1 TET2 TFAP2A TFCP2L1 TGFBR1 THRA THRAP3 THRB TIMELESS TLE1 TLE6 TLR4 TLX3 TMOD3 TNFAIP3 TNFRSF1A TOP2A TOX3 TP53 TPM1 TPR TRAF1 TRAF2 TRAF3 TRAF3IP2 TRAF6 TRIM24 TRIM25 TRIM28 TRIM32 TRIM35 TRIM63 TRIM69 TRRAP TSG101 TUBA1A TUBA1B TUBA4A TUBB TUBB2B TUBB3 TUBB4B TUBG1 TUBGCP2 TUBGCP3 UBA1 UBB UBC UBE2D1 UBE2D3 UBE2I UBE2N UBP1 UBQLN1 UBTF UHMK1 UHRF1 USP2 USP8 VAMP2 VAV1 VCP VEZF1 VHL VIM VPS18 WAPL WAS WDR5 WSB1 WWP2 WWTR1 XIAP XPO1 YAP1 YBX1 YBX2 YBX3 YWHAB YWHAE YWHAG YWHAH YWHAQ YWHAZ YY1 ZAP70 ZBTB11 ZBTB16 ZC3HAV1 ZDHHC6 ZFP42 ZFPM1 ZMYM2 ZNF219 ZNF292 ZWINT

Column: pone.0130743.s008.xls-Top_15-Unnamed_11
Genes (955): ABCD3 ABCE1 ABCF2 ACACA ACLY ACSL4 ACTB ACTBL2 ACTC1 ACTG1 ACTN1 ACTN4 ACTR10 ACTR1A ACTR3 ADNP AEBP2 AFDN AGO2 AGRN AHCTF1 AHI1 AHSA1 ALB ALDH18A1 ALYREF ANP32B ANP32E ANXA5 ANXA7 AP1G1 AP1M1 AP2A1 AP2A2 AP2B1 AP2M1 AP3B1 AP3D1 APEX1 APRT AQR ARCN1 ARF3 ARF4 ARF6 ARHGAP1 ARHGDIA ARHGEF2 ARID1A ARL1 ARL2 ARPC1B ARPC5L ATAD3A ATP1A1 ATP2A2 ATP5F1A ATP5F1B ATP5F1C ATP5MK ATP5PO ATP6V0A1 ATP6V0C ATP6V0D1 ATXN10 BAG2 BAG6 BAX BAZ1A BAZ1B BCLAF1 BIRC6 BMI1 BOP1 BRAF BUB3 CACNB4 CACYBP CALM1 CAND1 CAND2 CAPN1 CAPN2 CAPNS1 CAPZA1 CAPZA2 CAPZB CARM1 CBLB CBR1 CBX3 CBX8 CCAR1 CCT2 CCT3 CCT4 CCT5 CCT6A CCT7 CCT8 CDC42BPB CDC5L CDK1 CEBPZ CEP290 CFL1 CFTR CGN CHCHD3 CHD4 CHD7 CHMP2A CKB CLINT1 CLIP1 CLK3 CLTC CNN3 CNOT1 COL4A1 COLGALT1 COPA COPB1 COPB2 COPG1 COPS3 COPS8 COPZ1 CORO1C COTL1 COX6C COXFA4 CPNE6 CPSF1 CPSF2 CPSF6 CRNKL1 CROCC CSDE1 CSE1L CSNK1E CSRP1 CTCF CTNNA1 CTNNB1 CTNND1 CTPS1 CTTN CUBN CUL1 CUL2 CUL3 CUL4A CUL4B CUL7 CWC22 CYFIP1 DAB2 DAP3 DAPK1 DARS1 DBN1 DBT DCAF1 DCTN1 DCTN5 DDB1 DDX1 DDX17 DDX18 DDX19A DDX21 DDX24 DDX27 DDX39B DDX3X DDX41 DDX42 DDX47 DDX5 DDX51 DDX56 DDX6 DERL1 DERL2 DGKZ DHX15 DHX36 DHX9 DIDO1 DIMT1 DKC1 DLG4 DMRT2 DNAJB11 DNAJC10 DNM1L DNM2 DNMT1 DNMT3A DNMT3B DNMT3L DOCK2 DRG2 DSP DUSP3 DYNC1H1 DYNLL1 EBNA1BP2 EED EEF1A1 EEF1A2 EEF1B2 EEF1D EEF1G EEF2 EFHD2 EFTUD2 EHD1 EHMT2 EIF2S1 EIF2S2 EIF3A EIF3B EIF3C EIF3D EIF3E EIF3F EIF3G EIF3H EIF3I EIF3K EIF3L EIF3M EIF4A1 EIF4A3 EIF4G1 EIF5A EIF5B EIF6 ELAVL1 ELOC ENO1 EPN1 EPN2 EPRS1 EPS15L1 ERCC3 ERH ERLIN2 ESRRB ETF1 EXOSC4 EZH1 EZH2 EZR FABP3 FANCD2 FAR1 FARSA FASN FBL FBXO32 FERMT2 FIZ1 FKBP1A FLII FLNA FLNB FLOT1 FLOT2 FMNL3 FOXP3 FRG1 FTSJ3 FUS FXR1 FXR2 FYTTD1 GAK GAPDH GAPVD1 GAS2L3 GATA4 GDI2 GET3 GJA1 GMFB GMPS GNAI2 GNB2 GNL1 GNL3 GNL3L GRIN1 GRN GSK3B GSN GSTP1 GTF3C1 GTPBP4 H1-2 H1-4 H2AC20 H3-4 HADHA HCFC1 HDAC1 HDAC2 HDLBP HELLS HERC2 HIP1 HK2 HNRNPA0 HNRNPA1 HNRNPA2B1 HNRNPA3 HNRNPC HNRNPD HNRNPF HNRNPH1 HNRNPH2 HNRNPK HNRNPL HNRNPLL HNRNPM HNRNPU HNRNPUL1 HNRNPUL2 HS1BP3 HSD17B12 HSD17B4 HSP90AA1 HSP90AB1 HSP90B1 HSPA2 HSPA5 HSPA8 HSPA9 HSPD1 HSPG2 HSPH1 HTT HUWE1 HYOU1 IARS1 IGF2BP1 IGF2BP2 IK ILF2 ILF3 IMMT IMP4 IMPDH2 INTS1 INTS3 INVS IPO5 IPO7 IPO9 IQCB1 IQGAP1 ISG20L2 ITSN2 JARID2 KDM1A KDM2B KIF11 KIF20A KIF20B KIF2C KIF4A KIF5B KIFC1 KNTC1 KPNA1 KPNA2 KPNA4 KPNA6 KPNB1 KRT1 KRT10 KRT8 L3MBTL2 LAMA1 LAMB1 LAMC1 LARS1 LAS1L LBR LGALS1 LIG3 LIMA1 LIMS1 LIN28A LMNA LMNB1 LPXN LRPPRC LRRC40 LRRFIP2 LUC7L LUC7L2 LUC7L3 LZTS2 MACF1 MAD1L1 MAD2L1 MAK16 MAP2K1 MAP2K3 MAPK1 MAPK13 MARK2 MATR3 MBD3 MCM2 MCM3 MCM4 MCM5 MCM6 MCM7 MEN1 METAP2 MGST3 MMS19 MORC3 MOV10 MPRIP MRE11 MRPL11 MRPL12 MRPL15 MRPL22 MRPL23 MRPL28 MRPL41 MRPL43 MRPL47 MRPL49 MRPL58 MRPS21 MRPS22 MRPS26 MRPS27 MRPS7 MRPS9 MRTO4 MSH2 MSH3 MSH6 MT-CO2 MTA1 MTA2 MTA3 MTCH2 MTDH MTF2 MTHFD1L MYBBP1A MYCBP2 MYEF2 MYH10 MYH11 MYH9 MYL12B MYL3 MYL6 MYO18A MYO1C MYO1E MYO1F MYO5B MYO6 MZT1 NAA15 NANOG NAP1L1 NAPA NARS1 NBR1 NCAPD2 NCKAP1 NCOA5 NDUFA13 NDUFA6 NDUFA8 NDUFS1 NEDD4 NEK9 NEXN NFE2 NFKB2 NHP2 NID1 NID2 NIFK NIP7 NIPBL NKRF NOC2L NOC4L NOL10 NOL6 NONO NOP10 NOP14 NOP2 NOP56 NOP58 NPHP1 NPHP4 NPM1 NPM3 NSD1 NSD2 NSF NSUN2 NUB1 NUCLEOLIN NUMB NUP107 NUP133 NUP155 NUP160 NUP188 NUP214 NUP85 NUP88 NUP93 NVL NXF1 OAS3 OASL OBSCN OGT OLA1 ORC1 OTUB1 P4HA1 P4HA2 PABPC1 PABPC4 PABPC5 PAICS PAK2 PARP1 PBRM1 PCBP1 PCBP2 PCGF1 PCGF2 PCGF5 PCGF6 PCM1 PCNA PCNT PDCD6IP PDIA6 PDLIM7 PDS5A PDS5B PES1 PFKL PFN1 PGAM1 PGK1 PHB1 PHB2 PHC1 PHF5A PHGDH PICALM PIGQ PIGR PIK3C2A PKM PKP4 PLCB1 PLEC PLOD1 PLOD2 PLS3 PNN PNO1 POGZ POLD1 POLR2A POLR2B POLR2H POU5F1 PPIA PPIB PPP1CA PPP1CB PPP1CC PPP1R7 PPP1R9B PPP2CB PPP2R1A PPP2R2A PPP2R5C PRDX1 PRDX2 PRDX4 PRKAA1 PRKAG1 PRKDC PRPF19 PRPF6 PRPF8 PRUNE1 PSMA5 PSMC1 PSMC2 PSMC4 PSMD1 PSMD11 PSMD12 PSMD2 PSMD3 PSMD4 PSMD6 PSPC1 PTBP1 PTCD3 PTGES3 PTK2B PWP2 PZP QPCT RAB11B RAB2A RAB3GAP1 RAB5A RAB5C RAC1 RAC2 RACK1 RAD21 RAD23B RAD50 RAI14 RALY RAN RANBP2 RANGAP1 RARA RARS1 RBBP4 RBBP7 RBM14 RBM19 RBM28 RBM39 RBM5 RBM8A RBMXL1 RFC1 RFC4 RFC5 RHEB RHEBL1 RHPN2 RING1 RNF10 RNF2 RNH1 RNPS1 RPGRIP1L RPL10 RPL10A RPL11 RPL12 RPL13A RPL14 RPL15 RPL17 RPL18 RPL18A RPL19 RPL21 RPL22 RPL23 RPL23A RPL24 RPL27 RPL27A RPL28 RPL3 RPL30 RPL31 RPL32 RPL34 RPL35 RPL36A RPL36AL RPL37A RPL38 RPL4 RPL5 RPL6 RPL7 RPL7A RPL8 RPL9 RPLP0 RPLP1 RPLP2 RPN1 RPN2 RPS10 RPS11 RPS12 RPS13 RPS14 RPS15A RPS16 RPS17 RPS2 RPS20 RPS23 RPS24 RPS25 RPS26 RPS27 RPS27A RPS27L RPS3 RPS3A RPS4X RPS5 RPS6 RPS6KA1 RPS7 RPS9 RPSA RRAS2 RRBP1 RRM1 RRP12 RRP1B RRP8 RRP9 RUNX1 RUVBL1 RUVBL2 RYBP SAFB SALL4 SAMM50 SART1 SCYL1 SEC22B SEC23A SEC61A1 SERBP1 SERPINH1 SET SETX SF3A1 SF3B1 SF3B3 SFPQ SGPL1 SHROOM3 SIN3A SIPA1L1 SIRT2 SKP1 SLC25A11 SLC25A12 SLC25A13 SLC25A22 SLC25A3 SLC25A31 SLC25A4 SLC25A5 SLC2A1 SLTM SMAD2 SMAD3 SMAD4 SMARCA1 SMARCA4 SMARCA5 SMARCAD1 SMARCC1 SMARCD1 SMC1A SMC2 SMC3 SMC4 SMC5 SMCHD1 SMURF1 SNCA SND1 SNRPD1 SNRPD3 SNRPE SNRPF SNRPG SNU13 SNX2 SNX6 SNX8 SOD1 SQSTM1 SRD5A3 SRP19 SRP68 SRP72 SRRM1 SRSF1 SRSF10 SRSF3 SRSF6 SSB SSR4 SSRP1 STAG1 STAG2 STAT3 STK38 STK4 STOM STUB1 STXBP2 SUN1 SUN2 SUPT16H SUPT5H SUPT6H SUZ12 SVIL SYMPK SYNCRIP SYNJ1 TARDBP TBCD TBK1 TBL3 TCF3 TCP1 TENT2 TEX10 TFCP2L1 TFIP11 THOP1 THRAP3 TIMM50 TJP1 TJP2 TLN1 TMOD3 TNPO1 TOMM20 TOMM22 TOP1 TP53 TPI1 TPM1 TPM3 TPT1 TRA2B TRAF6 TRIM25 TRIM28 TRIM35 TRIM71 TRRAP TSEN15 TTC21B TTC27 TTLL12 TTN TUBA1A TUBA1B TUBA1C TUBB TUBB2B TUBB3 TUBB4B TUBG1 TUBGCP2 TUBGCP3 TUFM TXN U2AF1 UBA1 UBA2 UBA52 UBC UBE2K UBE2M UBE2N UBE4B UBQLN1 UGGT1 UPF1 UQCR10 UQCRC2 UQCRQ URB1 USO1 USP10 USP14 USP21 USP48 USP5 USP9X VAPA VAT1 VCP VDAC1 VDAC2 VDAC3 VIM VPS11 VPS13C VPS16 VPS18 VPS29 VPS35 VPS39 VPS41 WARS1 WDR1 WDR12 WDR18 WDR3 WDR43 XAB2 XPO1 XPO4 XPO5 XRCC1 XRN2 YBX1 YBX2 YBX3 YKT6 YLPM1 YWHAB YWHAE YWHAG YWHAZ ZBTB11 ZC3H11A ZC3HAV1 ZFP91 ZFR ZW10

Column: pone.0130743.s008.xls-Top_15-Unnamed_12
Genes (955): ABCD3 ABCE1 ABCF2 ACACA ACLY ACSL4 ACTB ACTBL2 ACTC1 ACTG1 ACTN1 ACTN4 ACTR10 ACTR1A ACTR3 ADNP AEBP2 AFDN AGO2 AGRN AHCTF1 AHI1 AHSA1 ALB ALDH18A1 ALYREF ANP32B ANP32E ANXA5 ANXA7 AP1G1 AP1M1 AP2A1 AP2A2 AP2B1 AP2M1 AP3B1 AP3D1 APEX1 APRT AQR ARCN1 ARF3 ARF4 ARF6 ARHGAP1 ARHGDIA ARHGEF2 ARID1A ARL1 ARL2 ARPC1B ARPC5L ATAD3A ATP1A1 ATP2A2 ATP5F1A ATP5F1B ATP5F1C ATP5MK ATP5PO ATP6V0A1 ATP6V0C ATP6V0D1 ATXN10 BAG2 BAG6 BAX BAZ1A BAZ1B BCLAF1 BIRC6 BMI1 BOP1 BRAF BUB3 CACNB4 CACYBP CALM1 CAND1 CAND2 CAPN1 CAPN2 CAPNS1 CAPZA1 CAPZA2 CAPZB CARM1 CBLB CBR1 CBX3 CBX8 CCAR1 CCT2 CCT3 CCT4 CCT5 CCT6A CCT7 CCT8 CDC42BPB CDC5L CDK1 CEBPZ CEP290 CFL1 CFTR CGN CHCHD3 CHD4 CHD7 CHMP2A CKB CLINT1 CLIP1 CLK3 CLTC CNN3 CNOT1 COL4A1 COLGALT1 COPA COPB1 COPB2 COPG1 COPS3 COPS8 COPZ1 CORO1C COTL1 COX6C COXFA4 CPNE6 CPSF1 CPSF2 CPSF6 CRNKL1 CROCC CSDE1 CSE1L CSNK1E CSRP1 CTCF CTNNA1 CTNNB1 CTNND1 CTPS1 CTTN CUBN CUL1 CUL2 CUL3 CUL4A CUL4B CUL7 CWC22 CYFIP1 DAB2 DAP3 DAPK1 DARS1 DBN1 DBT DCAF1 DCTN1 DCTN5 DDB1 DDX1 DDX17 DDX18 DDX19A DDX21 DDX24 DDX27 DDX39B DDX3X DDX41 DDX42 DDX47 DDX5 DDX51 DDX56 DDX6 DERL1 DERL2 DGKZ DHX15 DHX36 DHX9 DIDO1 DIMT1 DKC1 DLG4 DMRT2 DNAJB11 DNAJC10 DNM1L DNM2 DNMT1 DNMT3A DNMT3B DNMT3L DOCK2 DRG2 DSP DUSP3 DYNC1H1 DYNLL1 EBNA1BP2 EED EEF1A1 EEF1A2 EEF1B2 EEF1D EEF1G EEF2 EFHD2 EFTUD2 EHD1 EHMT2 EIF2S1 EIF2S2 EIF3A EIF3B EIF3C EIF3D EIF3E EIF3F EIF3G EIF3H EIF3I EIF3K EIF3L EIF3M EIF4A1 EIF4A3 EIF4G1 EIF5A EIF5B EIF6 ELAVL1 ELOC ENO1 EPN1 EPN2 EPRS1 EPS15L1 ERCC3 ERH ERLIN2 ERMAP ESRRB ETF1 EXOSC4 EZH1 EZH2 EZR FABP3 FANCD2 FAR1 FARSA FASN FBL FBXO32 FERMT2 FIZ1 FKBP1A FLII FLNA FLNB FLOT1 FLOT2 FMNL3 FOXP3 FRG1 FTSJ3 FUS FXR1 FXR2 FYTTD1 GAK GAPDH GAPVD1 GAS2L3 GATA4 GDI2 GET3 GJA1 GMFB GMPS GNAI2 GNB2 GNL1 GNL3 GNL3L GRIN1 GRN GSK3B GSN GSTP1 GTF3C1 GTPBP4 H1-2 H1-4 H2AC20 H3-4 HADHA HCFC1 HDAC1 HDAC2 HDLBP HELLS HERC2 HIP1 HK2 HNRNPA0 HNRNPA1 HNRNPA2B1 HNRNPA3 HNRNPC HNRNPD HNRNPF HNRNPH1 HNRNPH2 HNRNPK HNRNPL HNRNPLL HNRNPM HNRNPU HNRNPUL1 HNRNPUL2 HS1BP3 HSD17B12 HSD17B4 HSP90AA1 HSP90AB1 HSP90B1 HSPA2 HSPA5 HSPA8 HSPA9 HSPD1 HSPG2 HSPH1 HTT HUWE1 HYOU1 IARS1 IGF2BP1 IGF2BP2 IK ILF2 ILF3 IMMT IMP4 IMPDH2 INTS1 INTS3 INVS IPO5 IPO7 IPO9 IQCB1 IQGAP1 ISG20L2 ITSN2 JARID2 KDM1A KDM2B KIF11 KIF20A KIF20B KIF2C KIF4A KIF5B KIFC1 KNTC1 KPNA1 KPNA2 KPNA4 KPNA6 KPNB1 KRT1 KRT10 KRT8 L3MBTL2 LAMA1 LAMB1 LAMC1 LARS1 LAS1L LBR LGALS1 LIG3 LIMA1 LIMS1 LIN28A LMNA LMNB1 LPXN LRPPRC LRRC40 LRRFIP2 LUC7L LUC7L2 LUC7L3 LZTS2 MACF1 MAD1L1 MAD2L1 MAK16 MAP2K1 MAP2K3 MAPK1 MAPK13 MARK2 MATR3 MBD3 MCM2 MCM3 MCM4 MCM5 MCM6 MCM7 MEN1 METAP2 MGST3 MMS19 MORC3 MOV10 MPRIP MRE11 MRPL11 MRPL12 MRPL15 MRPL22 MRPL23 MRPL28 MRPL41 MRPL43 MRPL47 MRPL49 MRPL58 MRPS21 MRPS22 MRPS26 MRPS27 MRPS7 MRPS9 MRTO4 MSH2 MSH3 MSH6 MT-CO2 MTA1 MTA2 MTA3 MTCH2 MTDH MTF2 MTHFD1L MYBBP1A MYCBP2 MYEF2 MYH10 MYH11 MYH9 MYL12B MYL3 MYL6 MYO18A MYO1C MYO1E MYO1F MYO5B MYO6 MZT1 NAA15 NANOG NAP1L1 NAPA NARS1 NBR1 NCAPD2 NCKAP1 NCOA5 NDUFA13 NDUFA6 NDUFA8 NDUFS1 NEDD4 NEK9 NEXN NFE2 NFKB2 NHP2 NID1 NID2 NIFK NIP7 NIPBL NKRF NOC2L NOC4L NOL10 NOL6 NONO NOP10 NOP14 NOP2 NOP56 NOP58 NPHP1 NPHP4 NPM1 NPM3 NSD1 NSD2 NSF NSUN2 NUB1 NUCLEOLIN NUMB NUP107 NUP133 NUP155 NUP160 NUP188 NUP214 NUP85 NUP88 NUP93 NVL NXF1 OAS3 OASL OBSCN OGT OLA1 ORC1 OTUB1 P4HA1 P4HA2 PABPC1 PABPC4 PABPC5 PAICS PAK2 PARP1 PBRM1 PCBP1 PCBP2 PCGF1 PCGF2 PCGF5 PCGF6 PCM1 PCNA PCNT PDCD6IP PDIA6 PDLIM7 PDS5A PDS5B PES1 PFKL PFN1 PGAM1 PGK1 PHB1 PHB2 PHC1 PHF5A PHGDH PICALM PIGQ PIGR PIK3C2A PKM PKP4 PLCB1 PLEC PLOD1 PLOD2 PLS3 PNN PNO1 POGZ POLD1 POLR2A POLR2B POLR2H POU5F1 PPIA PPIB PPP1CA PPP1CB PPP1CC PPP1R7 PPP1R9B PPP2CB PPP2R1A PPP2R2A PPP2R5C PRDX1 PRDX2 PRDX4 PRKAA1 PRKAG1 PRKDC PRPF19 PRPF6 PRPF8 PRUNE1 PSMA5 PSMC1 PSMC2 PSMC4 PSMD1 PSMD11 PSMD12 PSMD2 PSMD3 PSMD4 PSMD6 PSPC1 PTBP1 PTCD3 PTGES3 PTK2B PWP2 PZP RAB11B RAB2A RAB3GAP1 RAB5A RAB5C RAC1 RAC2 RACK1 RAD21 RAD23B RAD50 RAI14 RALY RAN RANBP2 RANGAP1 RARA RARS1 RBBP4 RBBP7 RBM14 RBM19 RBM28 RBM39 RBM5 RBM8A RBMXL1 RFC1 RFC4 RFC5 RHEB RHEBL1 RHPN2 RING1 RNF10 RNF2 RNH1 RNPS1 RPGRIP1L RPL10 RPL10A RPL11 RPL12 RPL13A RPL14 RPL15 RPL17 RPL18 RPL18A RPL19 RPL21 RPL22 RPL23 RPL23A RPL24 RPL27 RPL27A RPL28 RPL3 RPL30 RPL31 RPL32 RPL34 RPL35 RPL36A RPL36AL RPL37A RPL38 RPL4 RPL5 RPL6 RPL7 RPL7A RPL8 RPL9 RPLP0 RPLP1 RPLP2 RPN1 RPN2 RPS10 RPS11 RPS12 RPS13 RPS14 RPS15A RPS16 RPS17 RPS2 RPS20 RPS23 RPS24 RPS25 RPS26 RPS27 RPS27A RPS27L RPS3 RPS3A RPS4X RPS5 RPS6 RPS6KA1 RPS7 RPS9 RPSA RRAS2 RRBP1 RRM1 RRP12 RRP1B RRP8 RRP9 RUNX1 RUVBL1 RUVBL2 RYBP SAFB SALL4 SAMM50 SART1 SCYL1 SEC22B SEC23A SEC61A1 SERBP1 SERPINH1 SET SETX SF3A1 SF3B1 SF3B3 SFPQ SGPL1 SHROOM3 SIN3A SIPA1L1 SIRT2 SKP1 SLC25A11 SLC25A12 SLC25A13 SLC25A22 SLC25A3 SLC25A31 SLC25A4 SLC25A5 SLC2A1 SLTM SMAD2 SMAD3 SMAD4 SMARCA1 SMARCA4 SMARCA5 SMARCAD1 SMARCC1 SMARCD1 SMC1A SMC2 SMC3 SMC4 SMC5 SMCHD1 SMURF1 SNCA SND1 SNRPD1 SNRPD3 SNRPE SNRPF SNRPG SNU13 SNX2 SNX6 SNX8 SOD1 SQSTM1 SRD5A3 SRP19 SRP68 SRP72 SRRM1 SRSF1 SRSF10 SRSF3 SRSF6 SSB SSR4 SSRP1 STAG1 STAG2 STAT3 STK38 STK4 STOM STUB1 STXBP2 SUN1 SUN2 SUPT16H SUPT5H SUPT6H SUZ12 SVIL SYMPK SYNCRIP SYNJ1 TARDBP TBCD TBK1 TBL3 TCF3 TCP1 TENT2 TEX10 TFCP2L1 TFIP11 THOP1 THRAP3 TIMM50 TJP1 TJP2 TLN1 TMOD3 TNPO1 TOMM20 TOMM22 TOP1 TP53 TPI1 TPM1 TPM3 TPT1 TRA2B TRAF6 TRIM25 TRIM28 TRIM35 TRIM71 TRRAP TSEN15 TTC21B TTC27 TTLL12 TTN TUBA1A TUBA1B TUBA1C TUBB TUBB2B TUBB3 TUBB4B TUBG1 TUBGCP2 TUBGCP3 TUFM TXN U2AF1 UBA1 UBA2 UBA52 UBC UBE2K UBE2M UBE2N UBE4B UBQLN1 UGGT1 UPF1 UQCR10 UQCRC2 UQCRQ URB1 USO1 USP10 USP14 USP21 USP48 USP5 USP9X VAPA VAT1 VCP VDAC1 VDAC2 VDAC3 VIM VPS11 VPS13C VPS16 VPS18 VPS29 VPS35 VPS39 VPS41 WARS1 WDR1 WDR12 WDR18 WDR3 WDR43 XAB2 XPO1 XPO4 XPO5 XRCC1 XRN2 YBX1 YBX2 YBX3 YKT6 YLPM1 YWHAB YWHAE YWHAG YWHAZ ZBTB11 ZC3H11A ZC3HAV1 ZFP91 ZFR ZW10

Column: pone.0130743.s008.xls-Top_15-Unnamed_13
Genes (960): ABCD3 ABHD5 ABI1 ABL1 ABRAXAS2 ABT1 ACTB ACTG1 ACTN1 ACTN4 ACTR1A ACVR1 ACVR1B ADCY5 AFDN AGO2 AGRN AHI1 AHNAK AHR AIFM1 AKAP8 AKT1 ALX4 AMOTL2 ANAPC7 ANXA2 ANXA6 AP1B1 AP2A1 AP2A2 AP2B1 AP2M1 APC APH1A APH1B APOE APP AR ARF3 ARF6 ARHGAP1 ARHGDIA ARHGEF2 ARHGEF6 ARHGEF7 ARID1A ARL2 ARRB1 ASAP1 ASH2L ATAD3A ATF2 ATF4 ATM ATP1A1 ATP5F1A ATP5F1B ATXN2 ATXN3 AURKA AURKB AXIN1 BAG6 BAP1 BARX1 BAX BCL10 BCL2 BCL2L11 BCLAF1 BCR BICDL2 BMAL1 BMI1 BMP1 BMP4 BMP7 BMPR1B BMPR2 BRCA1 BTRC BUB1B BUD13 C1QBP CACNA1C CACNB4 CACYBP CALM1 CALR CALU CAND2 CANX CAPZA1 CAPZA2 CAPZB CARM1 CASP3 CATSPER1 CAV1 CAV3 CBL CBLB CBX1 CBX3 CBX5 CCAR1 CCNB1 CCNB1IP1 CCND1 CCNE1 CCT2 CCT3 CCT7 CD244 CD247 CD2AP CDC20 CDC23 CDC27 CDC42 CDC5L CDH1 CDH17 CDH2 CDK1 CDK2 CDK4 CDK6 CDKN1B CDKN2A CDX1 CEBPA CEBPB CEBPD CELA1 CEP152 CEP170 CEP290 CEP350 CEP55 CEP72 CEP76 CERS2 CETN2 CFL1 CFLAR CFTR CHD4 CHEK2 CHRDL2 CHUK CISH CITED4 CKAP5 CLIP1 CLOCK CLP1 CLTC CLU CNOT1 CNOT3 COL1A1 COL4A1 COPA COPB2 COPS2 COTL1 CPNE1 CPNE4 CPNE6 CREB1 CREBBP CRK CRKL CROCC CRY1 CRYAB CSF1R CSNK1A1 CSNK1E CSNK2A1 CTBP1 CTBP2 CTCF CTNNA1 CTNNB1 CTNND1 CTTN CUBN CUL1 CUL2 CUL3 CUL4A CUL5 CXXC1 DAB1 DAB2 DAXX DBN1 DBNL DCTN1 DDB1 DDX39B DDX4 DDX41 DDX5 DDX60 DGKZ DHX9 DIDO1 DLG1 DLG3 DLG4 DLX1 DLX5 DMD DMRT2 DNAJA1 DNM1 DNM2 DNMT1 DNMT3A DOK1 DPYSL2 DPYSL5 DRG2 DVL1 DVL2 DYNC1H1 DYNLL1 E2F1 EDC4 EED EEF1A1 EEF1B2 EEF1G EEF2 EGFR EHMT2 EIF2S1 EIF3A EIF4A1 ELANE ELOB ELOC EMX1 ENAH ENO1 EP300 EP400 EPM2A EPS15L1 ERBB2 ERCC3 ERCC8 ERH ESR1 ESRRA ESRRB EWSR1 EXOSC4 EYA1 EZH2 FANCC FANCD2 FASN FBXO32 FBXW7 FCER1G FCHO2 FERMT2 FGF2 FGFBP1 FGFR2 FHL2 FKBP1A FLNA FLNB FLNC FLOT1 FMN1 FOS FOXP1 FOXP3 FUS FXYD3 FYB1 FYN FZR1 GAPDH GATA1 GATA4 GATA6 GCN1 GDF5 GET3 GFAP GIT2 GLI1 GLI2 GLI3 GMEB2 GMFB GMNN GNAI2 GNAI3 GNAQ GNAS GNB1 GNB2 GORASP1 GRB2 GRIA2 GRIK1 GRIK2 GRIN1 GRIN2B GRK2 GRN GSK3A GSK3B GSN GSTP1 GTF2A1 GTF2E1 GTF3C1 GTF3C6 GZMB H1-2 H1-4 H2AC20 H3-3A H3C7 HAUS1 HAUS4 HCFC1 HDAC1 HDAC2 HDAC3 HDAC4 HDAC5 HDAC6 HESX1 HIF1A HIRA HMGA1 HNRNPA0 HNRNPAB HNRNPC HNRNPF HNRNPH1 HNRNPH2 HNRNPK HNRNPU HOMER1 HOMER2 HOMER3 HOXA1 HOXA11 HOXA2 HOXA9 HOXB8 HSP90AA1 HSP90AB1 HSP90B1 HSPA1B HSPA2 HSPA4 HSPA5 HSPA8 HSPA9 HSPB1 HSPD1 HSPH1 HTRA1 HTRA2 HTT HUWE1 HYOU1 ID3 IFT20 IFT46 IFT57 IFT88 IGBP1 IGF1R IGFBP7 IGHMBP2 IKBIP IKBKB IKBKG IL6ST ILK INHBA INPP5D INVS IQCB1 IQGAP1 IRAK1 IRF7 IRS1 ITCH ITGB1 ITK ITPR1 ITSN1 JAK2 JARID2 JDP2 JUN JUNB JUP KAT2A KAT2B KAT5 KAT8 KCNAB2 KDM1A KDM2B KDR KEAP1 KIF1C KIF23 KIF4A KIF5B KIT KL KLF4 KPNA2 KPNB1 KRT1 KRT8 KSR1 L3MBTL2 LAMB1 LAMC1 LASP1 LCK LDB1 LDB3 LEF1 LGALS3 LIMS1 LIN54 LIN7C LIPC LMNA LOX LPXN LRP5 LRP6 LRRC41 LRRFIP2 LRRK2 LTF LYN MAD2L1 MAD2L2 MAEL MAGED1 MAP1B MAP1LC3A MAP2K1 MAP2K3 MAP2K7 MAP3K5 MAP3K7 MAPK1 MAPK13 MAPK14 MAPK3 MAPK8 MAPKAPK2 MARK2 MARK4 MATR3 MAX MBP MC4R MCL1 MCM6 MDM2 MED16 MED21 MELK MEN1 MIB1 MIS12 MITF MKS1 MLXIPL MMS19 MPRIP MSL1 MSX1 MTA1 MTA2 MTA3 MTF2 MTOR MYB MYBBP1A MYC MYD88 MYH10 MYH3 MYH9 MYO1C MYO5A MYO6 MYO7A MYOCD MYOD1 MZF1 NAA15 NACA NACC1 NANOG NAP1L1 NAP1L2 NBR1 NCK2 NCOA3 NCOR1 NCOR2 NCSTN NDC80 NDE1 NDEL1 NDN NEDD4 NEDD4L NEDD8 NEK9 NF1 NFE2 NFE2L2 NFKB1 NFKB2 NFKBIA NFKBIZ NGFR NHERF1 NID1 NID2 NKX2-1 NONO NOS1 NOTCH1 NPHP1 NPHP3 NPHP4 NPM1 NR0B1 NR0B2 NR3C1 NR5A1 NRIP1 NRP1 NSD1 NSD2 NSUN2 NUB1 NUCLEOLIN NUMB NUP107 NUP214 NUP88 NUP98 NXF1 OBSCN OGT OOEP ORC1 OTX2 PABPC1 PAFAH1B1 PAK1 PARD6A PARK7 PARP1 PATJ PAWR PAX3 PAX6 PBX1 PBX3 PBX4 PCBD1 PCBP1 PCDH15 PCM1 PCNA PDCD6IP PDE4D PDLIM5 PDLIM7 PDS5A PDX1 PER1 PER2 PFKM PFN1 PHB2 PHC1 PHF20 PI4KA PIAS1 PIAS2 PIK3C2A PIK3R1 PKD1 PKM PKNOX1 PLCB1 PLCB3 PLCG1 PLEC PLEKHB1 PLEKHO1 PLK1 PLXNA1 PML POC1B POF1B POGZ POLR2A POLR2B PORCN POU2F1 POU5F1 PPARG PPFIA2 PPIA PPL PPP1CA PPP1CB PPP1CC PPP1R10 PPP2CA PPP2CB PPP2R1A PPP3CA PPP5C PRKAA1 PRKACA PRKACB PRKCA PRKCD PRKCSH PRKDC PRKN PRMT5 PRNP PRPF40A PRPF8 PRSS1 PSEN1 PSMA1 PSMD1 PSMD2 PSMD4 PTBP1 PTGES3 PTK2B PTPN11 PTPN6 PURA PXN PYGO1 RAB27A RAB2A RAB33B RAB3A RAB8A RAC1 RACK1 RAD18 RAD21 RAD23B RAF1 RAG1 RAI14 RAN RANBP2 RANGAP1 RARA RASSF1 RB1 RBBP4 RBBP7 RBCK1 RBM39 RBPJ RBX1 RC3H1 RCN1 RELA REST RETREG2 RFX2 RGS18 RGS7BP RGS9 RHEB RHEBL1 RHOA RHPN2 RIC8B RIGI RIMS2 RIN1 RING1 RIPK1 RNF123 RNF128 RNF14 RNF2 RNF41 RNPS1 ROBO1 ROR2 RPGRIP1L RPL11 RPL28 RPL4 RPLP0 RPS2 RPS27A RPS3 RPS3A RPS6KA5 RRAS2 RRP1B RSPO2 RTN4 RUNX1 RUNX1T1 RUNX2 RUVBL1 RUVBL2 RWDD1 RXRG RYBP RYK SAFB SALL4 SAP18 SEC61A1 SERTAD1 SET SF3A1 SF3B2 SFPQ SFRP1 SFRP2 SGCE SGO2 SH3KBP1 SHARPIN SHC1 SHCBP1 SHH SHPRH SIAH1 SIN3A SIN3B SIRT1 SIRT2 SIX1 SKIL SKP1 SLC25A12 SLC25A3 SLC25A5 SLC34A1 SMAD1 SMAD2 SMAD3 SMAD4 SMAD7 SMARCA2 SMARCA4 SMARCA5 SMARCB1 SMARCC1 SMARCD1 SMARCE1 SMC1A SMC3 SMC5 SMC6 SMURF1 SMURF2 SNAP25 SNCA SNU13 SNW1 SOCS1 SOCS2 SOD1 SOX10 SOX2 SOX8 SP1 SPAG5 SPATA24 SPI1 SPRY2 SQSTM1 SRC SREBF2 SRGAP3 SRSF1 SSB SSBP1 SSBP2 SSBP3 SSBP4 STAG2 STAT1 STAT3 STAT5A STAU1 STK11 STK38 STN1 STUB1 STX1A STX7 STXBP2 SUFU SUMO1 SUMO2 SUPT5H SUZ12 SYCP1 SYK SYP TADA3 TARDBP TBK1 TBP TBX1 TBX21 TCERG1 TCF3 TCF4 TCP1 TEK TET1 TFAP2A TFCP2L1 TGFB1 TGFBR1 THRAP3 TLE4 TLE6 TLN1 TLR4 TLX3 TMOD3 TMSB4X TNF TNFAIP3 TNFRSF1A TOX3 TP53 TPM1 TPR TRAF2 TRAF3 TRAF3IP2 TRAF4 TRAF6 TRIM28 TRIM32 TRIM35 TRIM63 TRIM69 TRIM71 TRPS1 TRPV5 TSC1 TSG101 TSNAX TTC21B TTN TUBA1A TUBA1B TUBA4A TUBB TUBB2B TUBB3 TUBB4B TUBG1 TUBGCP3 TXN TYROBP UBA1 UBB UBC UBE2E3 UBE2F UBE2I UBE2K UBE2L3 UBE2N UBE4B UBQLN1 UBTF UCHL1 UHRF1 USH1C USP14 USP21 USP8 VAMP2 VANGL2 VAPB VAV1 VCP VDAC1 VDAC3 VEGFA VIM VPS11 VPS16 VPS18 VPS35 WAS WDR5 WNT11 WNT3A WNT4 WNT5A WWP2 WWTR1 XIAP XPO1 XPO5 YAP1 YBX1 YKT6 YWHAB YWHAE YWHAG YWHAQ YWHAZ YY1 ZAP70 ZBTB16 ZFP42 ZFR ZMYM2 ZNF292 ZNRF3 ZW10 ZWINT

Column: pone.0130743.s008.xls-Top_15-Unnamed_14
Genes (968): ABCE1 ABCF2 ACACA ACLY ACSL4 ACTB ACTBL2 ACTC1 ACTG1 ACTN1 ACTN4 ACTR10 ACTR1A ACTR3 ADD1 ADNP AEBP2 AFDN AGO2 AGRN AHCTF1 AHSA1 AKT1 ALB ALYREF ANP32B ANXA2 ANXA5 AP1B1 AP2A1 AP2A2 AP2B1 AP2M1 AP3B1 AP3D1 APC APEX1 APP APRT AQR AR ARCN1 ARF3 ARF4 ARHGAP1 ARHGDIA ARHGEF6 ARID1A ARL1 ARL2 ARPC1B ARPC5L ASH2L ATAD3A ATM ATP1A1 ATP2A2 ATP5F1A ATP5F1B ATP5F1C ATP5MK ATP5PO ATP6V0A1 ATP6V0D1 ATXN10 ATXN2 ATXN3 AXIN1 BAG2 BAX BAZ1A BAZ1B BCL2 BCL2L11 BCLAF1 BCR BIRC6 BMI1 BMPR1B BOP1 BRAF CACYBP CALM1 CAMK1 CAMK2D CAND1 CAND2 CAPN2 CAPZA1 CAPZA2 CAPZB CARM1 CASP3 CBL CBLB CBR1 CBX3 CBX8 CCAR1 CCND1 CCNE1 CCNG1 CCT2 CCT3 CCT4 CCT5 CCT6A CCT7 CCT8 CDC5L CDH1 CDH2 CDK1 CDK4 CDKN1A CDKN1B CDKN2A CEBPA CEBPB CEBPZ CEP290 CFL1 CFTR CHCHD3 CHD4 CHD7 CKAP5 CKB CLINT1 CLIP1 CLK3 CLTC CNN3 CNOT1 COPA COPB1 COPB2 COPS3 COPS8 CORO1C COTL1 COX6C COXFA4 CPSF1 CPSF2 CPSF6 CREBBP CRK CRKL CRNKL1 CRY1 CSE1L CSF1R CSNK1A1 CSNK1E CSNK2A1 CSRP1 CTCF CTNNA1 CTNNB1 CTNND1 CTPS1 CTTN CUBN CUL1 CUL2 CUL3 CUL4A CUL4B CUL7 CYFIP1 CYLD DAB2 DAPK1 DARS1 DBN1 DBT DCAF1 DCTN1 DCTN5 DDB1 DDX1 DDX17 DDX18 DDX19A DDX21 DDX24 DDX27 DDX39B DDX3X DDX41 DDX47 DDX5 DDX51 DDX56 DDX6 DERL1 DERL2 DHX15 DHX36 DHX9 DIDO1 DIMT1 DKC1 DLG1 DLG3 DLG4 DMAP1 DNAJA1 DNAJB11 DNAJC10 DNM1L DNM2 DNMT1 DNMT3A DNMT3B DNMT3L DPF2 DSP DUSP3 DVL1 DYNC1H1 DYNLL1 EBNA1BP2 EED EEF1A1 EEF1B2 EEF1G EEF2 EFHD2 EFTUD2 EGFR EHMT2 EIF2S1 EIF3A EIF3B EIF3C EIF3E EIF3F EIF3G EIF3I EIF3K EIF3L EIF3M EIF4A1 EIF4G1 EIF5A EIF6 ELAVL1 ELOC ENO1 EP300 EP400 EPN1 EPN2 EPRS1 EPS15L1 ERCC3 ERH ERLIN2 ESR1 ESRRB ETF1 EWSR1 EZH1 EZH2 EZR FANCD2 FAR1 FARSA FASN FBL FBXO32 FCHO2 FIZ1 FKBP1A FLII FLNA FLNB FLOT1 FMNL3 FOS FOXP3 FRG1 FTSJ3 FUS FXR1 FYN FYTTD1 GAK GAPDH GAPVD1 GAS2L3 GATA4 GATA6 GATAD2A GDI2 GFAP GJA1 GLI2 GMPS GNAI2 GNB1 GNB2 GNL3 GRIN1 GRIN2B GRK2 GRN GSC GSK3B GSN GTF2E1 GTF3C1 GTPBP4 H1-2 H1-4 H2AC20 H3-4 HADHA HAUS4 HCFC1 HDAC1 HDAC2 HDAC3 HDAC6 HDLBP HELLS HERC2 HK2 HNRNPA0 HNRNPA1 HNRNPA2B1 HNRNPA3 HNRNPAB HNRNPC HNRNPD HNRNPF HNRNPH1 HNRNPH2 HNRNPK HNRNPL HNRNPLL HNRNPM HNRNPU HNRNPUL2 HS1BP3 HSD17B12 HSP90AA1 HSP90AB1 HSP90B1 HSPA1B HSPA2 HSPA4 HSPA5 HSPA8 HSPA9 HSPB1 HSPD1 HSPG2 HSPH1 HTT HUWE1 HYOU1 IARS1 IGF2BP1 IK IKBKG ILF2 ILF3 ILK IMMT IMP4 IMPDH2 INPP5D INTS1 INTS3 INVS IPO5 IPO7 IPO9 IQCB1 IQGAP1 IRAK1 IRS1 ISG20L2 ITPR1 ITSN2 JAK2 JARID2 JUN KDM1A KDM2B KEAP1 KIF11 KIF20A KIF20B KIF2C KIF4A KIF5B KIFC1 KIT KLF4 KNTC1 KPNA1 KPNA2 KPNA4 KPNB1 KRT1 KRT10 KRT8 L3MBTL2 LAMA1 LAMB1 LAMC1 LARS1 LAS1L LBR LIG3 LIMA1 LIMS1 LIN28A LMNA LMNB1 LRRC40 LRRFIP2 LRRK2 LUC7L LZTS2 MACF1 MAD1L1 MAD2L1 MAK16 MAP2K1 MAP2K3 MAPK1 MAPK13 MAPT MARK2 MATR3 MAX MBD3 MBP MCM2 MCM3 MCM4 MCM5 MCM6 MCM7 MDM2 MDM4 MEN1 METAP2 MGST3 MITF MMS19 MORC3 MOV10 MPRIP MRE11 MSH2 MSH6 MSX2 MT-CO2 MTA1 MTA2 MTA3 MTCH2 MTF2 MTHFD1L MYBBP1A MYD88 MYEF2 MYH10 MYH9 MYL12B MYL3 MYL6 MYO18A MYO1C MYO1E MYO5B MYO6 MYOD1 MZT1 NAA15 NACA NACC1 NANOG NAP1L1 NAPA NBR1 NCAPD2 NCKAP1 NCOR1 NCSTN NDFIP1 NDN NDUFA13 NDUFA6 NDUFA8 NDUFS1 NEDD4 NEK9 NEURL2 NEXN NF1 NFATC1 NFE2 NFE2L2 NFKB2 NFKBIA NGLY1 NID1 NID2 NIFK NIP7 NKRF NOC2L NOC4L NOL10 NOL6 NONO NOP14 NOP2 NOP56 NOP58 NPHP1 NPHP4 NPM1 NPM3 NR0B1 NR3C1 NR3C2 NSD1 NSD2 NSF NSUN2 NUB1 NUCLEOLIN NUMB NUP107 NUP155 NUP188 NUP214 NUP88 NUP93 NVL NXF1 OBSCN OGT OLA1 ORC1 OTUB1 P4HA1 PABPC1 PAICS PAK2 PARD6A PARP1 PAX3 PAX6 PBRM1 PCBP1 PCBP2 PCGF1 PCGF2 PCGF5 PCGF6 PCM1 PCNA PCNT PCYT1A PDCD6IP PDE4D PDIA6 PDLIM7 PDS5A PDS5B PER1 PER2 PFKL PFN1 PGAM1 PGK1 PHB1 PHB2 PHC1 PHGDH PICALM PIGQ PIGR PIK3C2A PIK3R1 PKD2 PKM PLCB1 PLEC PLK1 PLS3 PML PNN POGZ POLD1 POLR2A POLR2B POLR2H POU5F1 PPARG PPIA PPP1CA PPP1CB PPP1CC PPP1R7 PPP1R9B PPP2CA PPP2CB PPP2R1A PPP2R2A PPP2R5C PRDX1 PRDX2 PRDX4 PRKAA1 PRKACB PRKAG1 PRKDC PRKN PRNP PRPF19 PRPF6 PRPF8 PRUNE1 PSMA1 PSMA2 PSMA5 PSMB5 PSMC1 PSMC2 PSMC4 PSMD1 PSMD11 PSMD12 PSMD2 PSMD3 PSMD4 PSMD6 PSPC1 PTBP1 PTEN PTGES3 PTK2 PTK2B PURA PWP2 PZP RAB5A RAB5C RAC1 RACK1 RAD21 RAD23B RAD50 RAI14 RALY RAN RANBP2 RANGAP1 RAP2A RARA RARS1 RB1 RBBP4 RBBP5 RBBP7 RBM14 RBM19 RBM28 RBM39 RBM5 RBM8A RELA RFC4 RFC5 RHEB RHEBL1 RHPN2 RING1 RNF111 RNF123 RNF2 RNPS1 RPGRIP1L RPL10 RPL10A RPL11 RPL12 RPL13A RPL14 RPL15 RPL17 RPL18 RPL18A RPL19 RPL21 RPL22 RPL23 RPL24 RPL27 RPL27A RPL28 RPL3 RPL30 RPL31 RPL32 RPL37A RPL38 RPL4 RPL5 RPL6 RPL7 RPL7A RPL8 RPL9 RPLP0 RPLP1 RPLP2 RPN1 RPN2 RPS10 RPS11 RPS12 RPS13 RPS14 RPS15A RPS16 RPS2 RPS20 RPS23 RPS24 RPS25 RPS26 RPS27 RPS27A RPS27L RPS3 RPS3A RPS4X RPS5 RPS6 RPS6KA1 RPS7 RPS9 RPSA RRAS2 RRM1 RRP12 RRP1B RRP8 RRP9 RUNX1 RUNX2 RUVBL1 RUVBL2 RYBP SALL4 SAMM50 SEC23A SEC61A1 SERPINH1 SET SETX SF3A1 SF3B1 SF3B3 SFPQ SGPL1 SGTA SH3GL2 SH3KBP1 SIN3A SIPA1L1 SIRT1 SIRT2 SKP1 SLC25A11 SLC25A12 SLC25A13 SLC25A22 SLC25A3 SLC25A4 SLC25A5 SLC2A1 SLTM SMAD2 SMAD3 SMAD4 SMARCA1 SMARCA2 SMARCA4 SMARCA5 SMARCAD1 SMARCB1 SMARCC1 SMARCD1 SMARCE1 SMC1A SMC3 SMC4 SMCHD1 SMURF1 SNAP25 SNCA SND1 SNRPD1 SNRPD3 SNRPE SNRPG SNU13 SNX6 SNX8 SOCS1 SOD1 SOX2 SP1 SQSTM1 SRC SRP68 SRSF1 SRSF10 SRSF3 SSB SSR4 SSRP1 STAG1 STAG2 STAT1 STAT3 STAT5A STK38 STOM STUB1 STX1A STXBP2 SUMO1 SUMO2 SUN1 SUPT16H SUPT5H SUPT6H SUZ12 SVIL SYMPK SYNCRIP SYNJ1 TARDBP TBCD TBK1 TBL3 TCF3 TCP1 TENT2 TEX10 TFAP2A TFCP2L1 TFIP11 TGFBR1 THOP1 THRAP3 TIMM50 TJP1 TJP2 TLN1 TLR4 TMOD3 TNFAIP3 TNPO1 TOMM20 TOMM22 TOP1 TP53 TPI1 TPM1 TPM3 TPT1 TRA2B TRAF2 TRAF6 TRIM25 TRIM28 TRIM35 TRIM63 TRIM71 TRRAP TSG101 TTC27 TTN TUBA1A TUBA1B TUBA1C TUBA4A TUBB TUBB4B TUBG1 TUBGCP2 TUBGCP3 TUFM TXN U2AF1 UBA1 UBA2 UBB UBC UBE2I UBE2M UBE2N UBE4B UBQLN1 UBTF UCHL1 UFD1 UPF1 UQCR10 UQCRC2 UQCRQ USO1 USP10 USP14 USP2 USP21 USP8 USP9X VAPA VAT1 VCP VDAC1 VDAC2 VDAC3 VIM VPS11 VPS13C VPS16 VPS18 VPS35 WARS1 WDR1 WDR12 WDR18 WDR3 WWP2 WWTR1 XAB2 XPO1 XPO4 XPO5 XRCC1 XRN2 YAP1 YBX1 YWHAB YWHAE YWHAG YWHAZ ZC3H11A ZFP42 ZFP91 ZFR ZW10
